Paper: PMC5381979
Gene lists read by software from the paper's tables and supplementary files (Rummagene). Names were converted to human gene symbols, whatever the organism studied; row order is not kept.

Column: EHP265.nxml--HGNC_name
Caption: differentially expressed genes (3 down-regulated and 16 up-regulated) in Pb-treated NSCs, as shown in **Table 1**  Differential expression of human NSCs exposed to 1 μM Pb by RNA-seqF2RL2OSGIN1LUCAT1HMOX1SPP1NQO1EGFFTLVGFTXNRD1SERPINE1SLC7A11SLC7A8GREM1PIRF13A1B3GALT2MIR503HGDIO3OSDifferential expression of triplicate pairs was performed in edgeR, and statistically significant differentially expressed transcripts were defined by > ± 0.2 log2-fold change and FDR-adjusted q-value < 0.05%. Annotation shows known NRF2 target genes according to a) Chorley et al. (2012), b) Wang et al. (2007), c) Cho et al. (2005), d) Lee et al. (2003), e) Li et al. (2002), f) Malhotra et al. (2010), and g) Thai et al. (2013).
Genes (16): B3GALT2 EGF F13A1 F2RL2 FTL GREM1 HMOX1 NQO1 OSGIN1 PIR SERPINE1 SLC7A11 SLC7A8 SPP1 TXNRD1 VGF
